Paper: PMC4907689
Source: Rummagene, which extracts columns of genes from supplementary tables. Genes are given as human symbols even where the study used another organism, and not in the table's order.

Column: elife-10903-fig5-data2.xlsx-A-Figure_5-source_data_2A
Caption: in α7HMZ and α1HMZ colons -- 138 and 99, respectively (Figure 5C top and **Figure 5C—source data 2A–E**)  Proteomic analysis of HNF4α isoform-specific mice.(A) List of proteins that interact with HNF4α in α1HMZ and α7HMZ colons from RIME analysis meeting the criteria described in Figure 5C. (B) Select proteins that interact with HNF4α in α1HMZ and α7HMZ colons from RIME analysis used to prepare the graph in Figure 5C. (C) All peptides that interact with HNF4α in both α7HMZ and α1HMZ colons from RIME analysis in which there are at least 2 positives for each genotype. (D) All peptides that interact with HNF4α preferentially in α7HMZ colons in which there are 2 or more positives for α7HMZ compared to α1HMZ. (E) All peptides that interact with HNF4α preferentially in α1HMZ colons in which there are 2 or more positives for α1HMZ compared to α7HMZ. Figure 5C.DOI: http://dx.doi.org/10.7554/eLife.10903.012
Genes (76): OSBP NES CPNE5 PPID TRIM28 ZC3H14 PRKACB CAV3 DST IFI35 CPNE4 USP7 CAPN2 SEC24C RAB6A NDE1 GBE1 CLIC1 HNF4G DMD LDHB DYNLL2 GMPPA RARS1 CPNE9 ATL3 SAMD4A TSLIG3A CUL1 DNAJB4 VIM ARHGEF1 VPS35 DNAJB5 ETF1 PON1 NDEL1 PSMD5 SRP19 EIF4G2 NRIP1 BAG3 CHMP1A DPF2 INPP1 SYNC ITIH3 MAP7 PDE5A GSPT1 NEDD8 GSPT2 DDX6 SRP72 AGO2 ACTR3 NARS2 CAV1 SPHK2 CPNE2 MACF1 INPP4A EML4 SLC1A5 ARPC2 ANP32A C1QC HNF4A CPNE7 EPS15 CPNE6 LRBA GUCY1B1 CPNE8 SPTBN4 STARD10

Column: elife-10903-fig5-data2.xlsx-A-Unnamed_2
Genes (127): VPS26A ITPR2 TNS2 PRKAR1A PRKCB RBPMS MAPRE2 RBM3 CCT5 CKM EHD3 MAOB IPO5 LGALS9 PTRH2 ITPR1 PLCL2 CAMK2B KANK1 CAD FBLIM1 MYOF PDCD6IP ALDH7A1 ITPR3 PFKP DNPEP NDUFA6 PTPN11 HDLBP SOD1 TOR1AIP2 PCM1 SNX6 GSN CALD1 PABPC4 IGF2BP2 SESTD1 NHLRC2 PLCL1 SVIL ABCF1 KARS1 PPP1R12B CDC37 MYH11 FLNA CCT3 SSR4 TUBB DPYSL3 CRYAB ETFB SMTN PPP1R12A RAB2A ZYX HSPA2 PGLS C4B RPSA TAGLN3 NAPG CPEB4 CDC42BPB CPEB3 PSMD2 EIF5 ATAD3A DUSP3 CPEB2 SERPINI2 TPM1 RANBP1 WARS1 DCTN2 TNS1 NAP1L1 CHDH GNAI2 PRDX2 CUL4A SBF1 TES RDH11 TUBB6 ITIH2 ARPC4 AAK1 USP15 MYZAP FLNB C4A FERMT2 IQGAP1 ARL8A SEPTIN7 TMEM214 LIMA1 PDLIM7 PSME2 SYNM PRKCA EML1 SERBP1 SEC63 CNN2 CYFIP1 CYB5R3 RPS23 TUBB3 HMGCL EHD4 RPS26 EIF4A2 PGM2 AGL BTF3 SEC23B AFAP1 COPZ1 TNS3 NPM1 USP14 PEBP1 TLN2

Column: elife-10903-fig5-data2.xlsx-A-Unnamed_4
Genes (94): DNAJC13 HACD3 RAP1A SURF4 PSMB1 RPS6KA3 DDX1 GBP2 EMD SEPTIN6 CDIPT WDSUB1 SNAP91 CRNKL1 SCT RPL13A TPM2 SH3D19 PPA1 CAPN1 ARPC1A DCTN5 ATP2A1 FIS1 LDB3 STK25 ALDH1A2 PSMC1 PPP2R2D COPB2 TTN DCLK1 SYK ME1 TOMM70 PDHA1 NEDD4 SPAG9 TUBAL3 NCKAP1 DCTN1 MFN2 CAPZB PRUNE1 PSMA2 PRKCD NPLOC4 PRKAA2 PICALM PSMD8 SLK AKT1 PSMA3 PABPC1 PITPNA PPP2R2A MOGS ATP2A3 ESRRA HERC4 PPM1E PPP2R2B EIF2A EIF3E LANCL1 PKLR SLC25A4 MYH6 RPS6KA2 CASP1 KLC2 NACAD ENAH PDCD5 MB TRIM26 NDRG2 DIAPH1 RAB6B MYH9 DBN1 KLHL41 COL6A3 PDLIM5 ROCK2 ECI1 OGDH NDUFA1 IRAG1 ISOC1 ITGA5 SRC PDHB PRKAA1
